Paper: PMC10241923
Gene lists read by software from the paper's tables and supplementary files (Rummagene). Names were converted to human gene symbols, whatever the organism studied; row order is not kept.

Column: 41416_2023_2252_MOESM2_ESM.docx-0-Gene
Caption: extracted from treated cells using the RNeasy Mini kit (QIAGEN). cDNA was synthesised from **1**  Supplemental Methods
Genes (5): CDKN1A GADD45A GAPDH MDM2 RPL19
